Gene lists read by software from the paper's tables and supplementary files (Rummagene). Names were converted to human gene symbols, whatever the organism studied; row order is not kept.

Genes (9): SIRT2, SIRT6, SIRT7, HDAC5, HDAC8, HDAC3, SIRT3, HDAC7, HDAC2
Column: v1.xml-Table_1-Class

Genes (12): SIRT2, SIRT1, HDAC4, HDAC3, HDAC5, HDAC2, HDAC1, HDAC6, SIRT3, SIRT6, HDAC7, SIRT7
Column: v1.xml-Table_2-Protein

Paper: PMC7854769
